Paper: PMC12365383
Source: Rummagene, which extracts columns of genes from supplementary tables. Genes are given as human symbols even where the study used another organism, and not in the table's order.

Column: MCO2-6-e70335-s002.xlsx-Table_S6_Top200_DEGs-Unnamed_6
Genes (2240): PDE7B, PARD3, MASTL, PPME1, IKZF2, HERC5, EMB, S100A4, TNRC6B, SMURF1, SLC1A5, FNDC3A, TAPBP, C16orf89, CHIT1, TNS3, FOSL2, NKTR, SGPP2, IRF2BP2, BCAP31, RNASET2, RAC1, RAN, PRDX5, UBE2C, NCOA7, KNL1, SCN1B, MX2, SAMD12, TRIM56, MYD88, HLA-G, ATF5, DDX60L, ACP5, IL12RB1, PTK2, DENND2B, PHACTR2, CLIC4, ERBB3, PAICS, H2AZ1, MUC1, SLC39A8, KLF4, C6orf62, FEM1C, SELENOF, LRRC8A, ARHGAP5, THEMIS2, CCNB2, HAT1, PLCB1, ANLN, PLEKHA4, LAMA4, TUBB, TIMP1, PTPN22, P4HA1, TPP1, VCAN, FAF1, VPS13D, PATJ, CCDC80, ZFP36, IFIT1, PARP14, DTX3L, S100A14, BIRC6, SLMAP, ZFP36L2, COMMD10, RANBP17, SDC1, ATF4, FOXO3, LSM3, SGK1, CCN1, CKS2, CYB5A, CPVL, ATP5PF, STK3, SLC8A1, HIF1A, CEP55, IL6R, ANP32B, GREM1, ID2, NEDD4L, FBXL17, BANK1, THSD4, USP18, MOB1A, SPOCD1, FPR1, ASH1L, DST, RNF41, SKI, CCNB1, PAX5, PPM1G, LGMN, CSMD3, ENPP2, OCIAD2, CENPK, H2AX, ATP5MF, PLIN2, LCK, DRAM1, TREM2, SSB, PPIA, RDH10, PLXDC2, MAOB, CYP19A1, PRRG4, HPGD, RAB27A, PNKD, CHKA, PAN3, ADGRF5, JPT2, CHCHD2, SEC11C, PA2G4, LBH, FLT3, ZEB2, MARCKS, TPM1, ATP13A4, LPP, PEAK1, RAP2B, CD163, PFKFB3, CBLB, NFIA, CD81, KITLG, HES1, WDR70, RABGAP1L, CD27, ZBED2, DUSP4, SERPINE1, AKR1B1, DNMT1, FER, SERPIND1, KPNA2, MID1IP1, SVEP1, TMEM176B, KCNQ5, RARRES1, ARF3, ISG20, HSPA1B, LRP1, SERTAD2, SLK, REL, RARRES2, CATSPERT, TMEM200A, SULF1, POGLUT3, FILIP1L, PIEZO2, CRTAP, CD84, TMC5, FN1, MEF2C, NFATC3, SCP2, ATXN1, EXOSC8, PSAP, CD40, THBS1, VNN2, CDK2, PCOLCE, NAGA, APOL6, FBXO5, CAPN8, TRAF3, EIF6, IL2RG, YARS1, IRX2, SRGN, NCOR2, THY1, C1QA, COG5, CASP4, MYO1G, LAT, CAMKMT, SCIMP, HLA-DMB, KLF6, CLMN, HOMER1, CREM, ADAM8, CD28, CRIM1, CCDC88A, KDELR1, NCAPD2, HLA-DQA1, RAD51AP1, TNIK, SEMA6B, VGLL3, TRAM1, ARID1B, ATF3, CD38, RNF144B, TNFRSF4, DHRS9, PRR11, ITM2B, COX6A1, SAMD9, HLA-F, DBF4, RAC2, SEC61G, ROMO1, AUTS2, CCNF, KLK5, PON2, AFAP1, ARPC5, SMURF2, DNAH14, TFPI, CCNYL1, GSTP1, LIMK2, CDCA8, SMIM14, NDUFA1, P2RY13, SERPINE2, GBP3, PPCDC, KDM2B, TIE1, IL1B, ETV6, RGL1, NREP, DBN1, C1R, KRT19, FHIP1A, FNDC3B, TCF7L2, GFOD1, CENPU, IFI44L, ADAP2, TNF, ITPRIPL2, DYNLL2, CXCL16, CTDSP2, MIS18A, LYZ, TMED10, A2M, CDH13, GJA1, NABP1, NUSAP1, CPA4, PRXL2A, S1PR3, ACTR3, NFKB1, CKAP5, ITPR2, CLMP, VPS35, OLFML3, CARD16, GPX4, CALU, SLC27A2, CLDN1, POU2F2, CAT, TMPO, CTLA4, FCMR, TNFRSF21, EMP3, LCP1, BDNF, RIGI, ST6GAL1, LSP1, POSTN, CSF2RB, ATP11A, ZC3HAV1, OSBPL8, PDPN, SNED1, TRIO, RAB11FIP1, ITFG1, MDH1, RBM3, EPCAM, N4BP1, CERK, UQCRB, RBMS2, TK1, COL6A2, NRIP1, ERH, FMNL2, FAM110C, GLIPR1, TLE5, CCL4, RCOR1, SLAMF1, ATP8B4, SERINC5, TUBB4B, SLC7A11, TMSB10, CXCL3, SHCBP1, PCLAF, KIF2C, COL4A2, PFN1, CXCL8, DHCR24, RIPK2, ADAMTS3, SYNGR2, PDGFRA, PRRX1, OAS2, TRAFD1, CD40LG, LGALS3BP, SPON2, MTSS1, TLR2, BEX1, CSF1, TMEM70, TCF12, PRDX6, SMS, ZNF385A, IL2RB, TMEM106B, PLAAT4, COXFA4, NLRP1, KHDRBS2, SKA2, ZCCHC7, GGCT, IGFBP4, UBC, NCAPG2, PSD3, MECOM, JUN, SAMSN1, STING1, CDC42SE2, GBP5, MAP3K5, JAML, DNAJA1, MT2A, NDUFB11, LPL, FEN1, PTGDS, GLUL, PLAUR, PRKG1, LCN2, GPRC5B, MPRIP, CXCL9, PKM, CDCA3, LDB2, CREB3L1, OPTN, ARPC1A, DYNLT1, RHOG, STK26, UPK1B, DBI, ADAMDEC1, CA2, SDC2, SET, CALR, POMP, COX7C, RBM6, FAM110B, SOCS3, MAPK8IP3, MACF1, HBEGF, F5, STK4, MSMO1, EPSTI1, HSPA5, SOD2, SIPA1L1, RICTOR, POLE3, LAMP2, CLDN11, NUCKS1, CD46, SLAMF6, ABI3BP, PALLD, B4GALNT3, SLC22A3, HERC6, STAT2, SIGLEC10, UBE2S, CNGB1, SDC3, EFNA5, PXN, EDN1, CMPK2, SH2D2A, MCM4, HS6ST2, LIMA1, FOS, HSPB1, SLC50A1, SLC3A2, TIPARP, STAB1, NCF1, TRIM8, FBXO2, ITGB1BP1, AMOTL2, AKAP13, CA12, TM4SF19, ST6GALNAC5, SORCS2, CXCL11, KANSL1, ACSS2, CERS2, FLRT2, G0S2, USP34, CRB2, LAG3, MCM7, SZRD1, CRISPLD2, LTAP1, MAP4, CD83, SP100, MCTP1, S100A10, DOCK4, PODXL, PTMA, HMGA1, PLAT, KIF13A, BCAP29, TNFAIP6, APMAP, RGS10, BRI3, SH2D1A, FOSB, NAP1L1, PPDPF, TUBA1B, IDH2, CD22, TSPAN13, AGAP1, GPR176, USP1, ARLN, HLA-C, HJURP, SSBP1, S100A9, TNC, RRBP1, ALDH1A3, RIPOR2, GNG2, SELENON, SNX29, TCF4, CPM, MFSD12, ATP6V0E1, LRP6, CASP1, SMCHD1, OSMR, RBFOX1, NCOA3, SORT1, CCNI, GNAI2, FOXP3, HSP90B1, IRF7, C1QB, MEGF11, HLA-DPB1, CSF2RA, TAP2, GAB2, RAI14, DDIT4, CDH11, SPOCK2, BIRC3, SERINC2, TENM3, ASF1B, FGD2, SPN, TMEM163, FAM107B, ZDHHC9, UCHL1, EBI3, TMBIM6, CD70, TINAGL1, SMIM3, DGKH, SLC16A10, SERPINB2, IL18BP, PSAT1, AGRN, SNX25, RASGRP1, TOB1, WDFY4, CLIC1, SLC12A8, SFTPA1, AOPEP, FGD4, RBMS3, KRT8, RTN4RL2, STC1, S100P, SULF2, BIRC2, TPI1, IL6ST, LILRB2, COL3A1, PTTG1IP, CYP27B1, RNASE1, ANXA3, PTPRJ, PAWR, ARL6IP5, GPSM3, SIGLEC15, DAPP1, ZWINT, RASGRF1, ANK3, UBE2E2, HMGN1, SNX20, UQCRH, HTRA1, NACA, CMKLR1, S100B, ID4, PDIA4, DIAPH2, SH3GLB1, TREM1, ALDH8A1, BRCA2, ALDH1B1, TTC28, JAK2, PMAIP1, CAPNS1, CERS6, LAPTM5, SLPI, OLFML2B, H6PD, MRC2, CCR5, CXADR, INPP5D, CALD1, MSC, GSDME, IGFBP2, SAA2, SLC5A3, ACTN1, SLA, CADM3, ADCY9, CCL2, PRG4, GPRIN3, TET2, SLC2A3, NUMB, GBP4, SEMA5A, VEGFA, EGFR, RASSF5, S100A6, HMGB1, CAPZB, TUFT1, MPEG1, CDH2, CDCA4, CLEC11A, PSMB4, RBCK1, COX7B, VPS13B, IGFBP6, RASA2, FSTL1, BCAS3, SUB1, SMC2, PSMA4, ECT2, CYP7B1, RNF114, CEP350, MRPS6, FGR, C1orf162, HKDC1, SNRPD1, RRM1, SPAG5, H1-3, ALDH1A2, EEF2, SPC24, SLC2A5, SERBP1, IL2RA, RBMS1, OCLN, PNRC1, AHNAK, TNFAIP8, PTGIS, PTBP1, EML4, ARL15, DNAJC1, ELF2, SLC28A3, GDE1, ACTA2, SLC25A6, CD226, CDCA2, CD164, CD3E, COX6C, FABP3, SLC15A3, CIITA, ARL6IP1, PBK, EIF3A, LRMDA, XAF1, APOC1, PAPPA, LPCAT2, IKBIP, F3, MRC1, CORO1C, HSPD1, JPH1, AKT3, MYO9B, NOAZFP, CHST15, NT5C3A, SPDL1, TRMT112, SNAI2, PGK1, GCH1, AIF1, MCAM, HMMR, SLCO2B1, TYMS, SLC31A1, CEACAM1, COX20, IFI27, TNFAIP2, PDCD1LG2, KIF18A, CUL4B, PPP1R18, PRDX1, NFKBIZ, IGF2BP2, DIAPH3, LSM5, NRIP3, ADAR, CCL17, PDE4B, SBDS, UBE2H, KIF14, PPP1R15A, APOBEC3G, PCNA, ITGB3BP, SLAMF7, MANBA, LXN, CCL7, PECAM1, PSMB3, EVI5, OLR1, CKS1B, HP1BP3, RFLNB, PHLDB2, PPA1, CACYBP, ASNS, DAB1, HLA-DQB1, GFPT2, MGLL, ADK, USP53, DLC1, SERPINB1, HLA-DPA1, SVIL, TMEM158, MMP2, DHFR, MYO10, CDKAL1, COLEC12, MAGI1, GPR157, SPP1, COX8A, KAZN, SAA1, OST4, CLIC5, FLOT1, MBNL1, PNPT1, PTPN13, PRDX3, CELF2, SELENOP, FPR3, RSAD2, MAZ, LAPTM4B, CD68, TEAD1, ANKRD28, GGCX, SFN, SPINK1, ST3GAL6, ABCC3, SP140, CCSER2, SEMA7A, CD37, CYP3A5, PTPN14, PKMYT1, PLD3, CD47, MRPL51, CTSL, CNKSR3, PLOD1, BMP4, SLC16A7, OSGIN2, TANC1, CTSC, ANP32A, MEIS2, DNAAF9, CCDC34, GPNMB, PRKCH, MS4A4A, CDK6, MICAL2, LAP3, PTPRF, GIMAP7, ANKRD33B, ITM2A, ZNF281, ME1, CD82, BCL2L13, LRRC25, TM4SF1, SPINT2, NEK6, ZNF804A, RNF213, PTTG1, OAZ1, CALM1, ADA2, TDRD7, RELA, MBP, HDGF, LILRB5, DPYSL2, PSMB8, MNDA, JARID2, PDE4D, WT1, TACC3, TPX2, TRIM5, TPST1, TUBA1A, IL1RN, SPC25, ACTG1, APOBEC3C, PRPS1, TKT, HINT1, LAMP1, LITAF, CD209, HNRNPA2B1, SRGAP1, MXRA5, C1orf116, HOPX, MRPL33, ARHGAP11A, SSBP3, KHDRBS1, CTSB, FCER1G, EXT1, TOP2A, FURIN, RASGRP3, HEG1, CLIC2, TGFBR1, MGST1, PLK1, OAS3, CSRP1, ZSWIM6, LTA, CCND1, ETV1, PPP1R14B, ZFPM2, SHROOM1, CTSD, SMC1A, CR1L, CALM2, FDX1, FOXN3, PLEK, BCL2L11, WAS, SKA1, RGS4, JUNB, MIS18BP1, TNFRSF12A, PILRA, HSPA8, UBE2T, HINT3, HOXD1, TRIM25, ANXA2, CKAP4, MELK, ZNF366, SKAP1, RNF19B, GAS1, CFLAR, CD4, HNRNPD, COXFA4L3, IQGAP2, ST3GAL5, SERPING1, BGN, CNDP2, JUND, DAB2, AURKB, TSC22D1, PPM1K, NR4A1, SAT1, LASP1, MUC3A, TUBA1C, NET1, PSIP1, MAP7D3, CXCL10, AHCYL1, ARF6, TLR4, CLSPN, FCHSD2, REC8, PITPNC1, EREG, IRF8, PPP1R1B, CXCL2, MSR1, MOSPD2, WSB1, EIF4EBP1, H1-0, OSM, SHROOM3, GALNT1, NFKBID, UQCRQ, CMTM6, RFC3, TAGLN2, CEACAM5, PDZK1IP1, CIP2A, SLC31A2, FYB1, METTL21A, SLA2, DUSP14, L3MBTL4, APP, SCO2, GSTM4, PLTP, EEF1B2, APOD, CCNL2, IGFBP7, CBX3, KANK1, RAPGEF1, LIPA, EPHX1, CCND2, FCGR3A, TMEM59, SGO2, DUSP6, NSD2, KMT2C, APOE, ATP5PD, BTG1, EIF3I, MOB1B, CEACAM6, NDC80, IMPA2, TRANK1, TMEM97, SCPEP1, LOX, IL7R, DCN, ESAM, RACGAP1, EDA, PCNX1, YPEL5, TUBB6, UBE2D1, BAIAP2L1, RCAN1, SYNE2, PDIA3, BCL2A1, AKR1A1, C1orf21, PRAG1, ERO1A, MT1M, DMXL2, TROAP, COL17A1, BUB1B, ANKRD10, PI4KA, STON2, PLSCR1, OSR1, IER5, PARD3B, CKB, SPTAN1, IFIT5, IFITM3, CLDN3, ATP1A1, USP32, ATP6V0D2, RPN2, STIP1, ALDOC, ADH5, CASR, ACTB, MAF, ELL2, NXPH4, UBB, SERPINH1, IDO1, PGAM1, SIRPG, ATP5F1E, DNAJC19, PRKD1, TSPAN3, KIF18B, NES, ANKRD36C, TCIM, SH3BGRL3, ESCO2, HSP90AB1, NPM1, FMN1, PCBP1, PXDC1, THBS2, VDR, H4C3, CFL1, PCGF5, GPC4, WBP2, ARL4C, CYP1B1, MAP4K4, SLAMF8, EBF1, ARHGDIB, CXCL5, SFTPB, DSTN, CENPW, ANKRD17, CYRIA, ITSN1, PSMB2, MYADM, LMO7, ALOX5AP, SORBS1, STAG1, FAM3B, MARCKSL1, NUF2, NKAIN3, NR1H3, ADGRD1, HMGB3, ANKRD13A, TGM2, CDK14, CXCL6, GALNT12, CLEC2D, TGFBI, SASH1, LONRF3, ITGA4, SLC16A3, C2, CSTA, ITGA3, ZEB1, PKD2, AREG, SYNPO2, CH25H, MON2, SELPLG, TUBB4A, CTSH, SMYD3, C3, MEGF9, ACE, STXBP5, SCGB3A2, CDC25B, ERGIC1, PRDM1, COL6A3, TMEM98, BEX3, RGS1, CYTH1, COL4A5, AP2A2, VASP, FOXQ1, PEA15, CD248, IFIT3, MS4A7, MTHFD1L, EIF1AX, HCK, GSN, SPECC1, WWOX, HLA-E, ARIH1, SOD3, ANKRD11, EGFL6, SDC4, TYMP, DHRS7, CENPA, ICOS, VIM, WWC2, RNF220, HLA-A, MT1X, FDCSP, GPC6, RAB8B, CXCL14, CACNA2D1, FNIP2, CGN, HMG20B, EIF4G2, RAD51B, P4HA2, APOBEC3A, SASH3, COL5A1, SESN3, TFDP1, AGR2, MED13L, CD44, CD69, CD2, BIRC5, GM2A, IL13RA1, TPT1, TFEC, BICC1, PTPN7, RIN2, HLA-DRB5, GMFG, COL8A1, BNIP3, ZWILCH, SMAGP, PLXNC1, ATP5MK, PLOD2, MREG, CASK, HLA-DRB1, CXCR3, ITGA5, FBXO32, SEC14L6, CD300LB, VOPP1, MACC1, MCL1, ANKRD44, NDNF, ORC6, SP110, HIVEP3, HERC1, FBXL7, SKA3, TAGLN, PRICKLE1, PLP2, AIM2, CTSS, ACTR2, RAB25, INHBA, ATP7B, TRPS1, HCN1, CLEC4A, TOP1, LY6E, APOL3, GPAT3, ANKRD12, PDCD1, PRR13, VEGFC, CCDC47, KLF2, OASL, BABAM2, ITGAX, VAV3, NCEH1, RILPL2, IL4I1, FBN1, TMEM176A, MAP3K13, STEAP4, OLFML1, SAMHD1, BST2, STEAP1B, ATP1B1, CNP, PDLIM5, LTBP2, SPATS2L, PRSS8, KIF20A, ARHGAP18, KIF11, HCFC1R1, GLIS3, IFI35, NDUFS5, KMT5A, TES, TACSTD2, NME1, NOX1, AHR, KCNK2, CENPQ, CENPN, TXN, FKBP1A, TFPI2, NFAT5, CYSTM1, LMNB1, GPR132, PERP, STMN1, CXXC5, COMT, PSMB9, DOCK5, TBC1D5, FUCA1, SERTM1, QKI, FTL, TNFAIP3, CHMP4B, MMP12, TPM3, CLEC7A, H1-10, PGGHG, INPP5B, CEBPD, SCMH1, BAZ1A, SLC6A14, MAP7, CAV1, OPHN1, PGM2L1, ANTXR1, SFTPA2, NDRG1, ALDH3A2, N4BP2L1, GRINA, LDHA, NDUFB2, CDC42BPA, BAMBI, PTPRK, PARP8, SLCO5A1, SNRPG, GRB2, KIF15, MCTP2, MAML2, VKORC1, ROR1, SERPINA1, IGFBP3, SELENBP1, PEG10, ITGAL, NR4A2, SRGAP2, RAPGEF5, FSCN1, CSF1R, ITGB7, YWHAQ, CCNA2, KCTD8, PRSS23, HLA-DOA, TUFM, TRIM22, CASP8, ADAMTS2, VSIG4, EIF1, RUNX3, LGALS1, XRCC5, MFSD1, ZNF652, RAB31, IFIT2, FGF2, COP1, DPP4, VCAM1, NAALADL2, LRRC1, CCL19, RHOC, UPK3B, RPA3, CDKN3, KDELR2, BRAF, AQP3, NR4A3, TEX14, SERF2, GAPDH, TRIM2, FAM184A, KIF1B, GRN, SNRPE, SCARB2, SLC40A1, SHTN1, CD79A, AQP9, DLG2, BICDL1, IRS2, SLC20A1, TXNRD1, MT1G, IFNAR1, EPB41, ATP5ME, ATP2B4, NCAPG, TMEM14B, CD200, PML, DAPK1, LAMP3, SMC3, UBA52, NUDCD1, MYH9, MARCO, TBC1D9, TRIM38, RASAL2, HCLS1, PTGES3, SIGLEC1, BTBD9, HNRNPAB, PIK3CB, PABPC1, ERC1, ATP5IF1, FBXO11, PAM, NEU1, CDC20, ETS1, SLC1A4, CD53, FAM20C, CALB2, ARAP2, MYL12A, CD55, PRKCA, PNMA2, CCL13, MDK, CCL3L1, TNFRSF10B, AFF1, SNTB1, AURKA, CCR4, VWA2, CACHD1, BTF3, ARID4B, LRATD2, GAL, LAD1, LPXN, ASPM, SAMD9L, PTGS2, EGR1, ATP13A3, GLS, CKAP2L, H3-3A, APBB2, ARHGAP10, ERRFI1, SIPA1L2, FRMD4A, PARP9, ZFAND5, CD96, MAGI2, PHLDA1, SGO1, LY75, RNF19A, PAK2, SARM1, WDFY3, PIGR, TYROBP, CHAC1, FBP1, EEF1A1, OSBPL3, MLKL, MAGI3, RAB27B, KDM2A, SPTSSA, HSPB6, MRAS, FCGR1A, NSMCE2, CDH1, NEXN, MYL9, NMI, MYO1D, DOCK9, CD74, ATP5MC2, NR2F1, LGALS9, PAPSS2, CFH, ARPC2, IRF1, FMNL1, PARP12, MRPL52, IQGAP3, AOAH, CAVIN1, XRN1, KIF4A, SRSF3, FOXA1, ALOX5, WARS1, SLC25A23, PMP22, CSE1L, STAT1, SYK, LAMB1, BMP2K, LMO4, EVA1C, EPB41L3, SQSTM1, CHI3L1, SWAP70, CYCS, SPARC, MKI67, DNAJC9, MOB3A, GTSE1, MAFB, F2R, KDM4C, MYLK, CKAP2, LRRK2, IL33, ARID2, ITGB8, CD274, GALM, GRSF1, IDH1, MEF2A, LEMD1, VAMP5, TUBB2B, UCP2, CPEB4, SHMT2, CALM3, ATP9B, FAM89B, CXCL12, GBP1, THBD, SATB1, JMJD1C, IFITM2, FHL1, TNFRSF11B, PHF19, CCL18, C5AR1, CACNB1, MYO1E, PTPRQ, C8orf34, NXN, MAP3K14, NOS3, NEDD9, ITLN1, SMC4, SPRED1, ATG7, APOL1, BBC3, MCM3, FANCI, FGL2, CEMIP, HHIP, TMEM131, IFI16, CHMP2B, GPRC5A, DOCK10, KIAA1217, SCRN1, KDM6A, RWDD1, HNRNPA3, H2AZ2, MX1, SCG5, YWHAH, CLIC6, EIF2S2, LGALS3, CLTC, ISM2, RBBP7, CCR7, SLFN5, HLA-DRA, TGM1, F13A1, TENT2, ALYREF, ACSL1, KDR, SLC22A31, ATP5MJ, LAPTM4A, ARHGAP15, HLA-B, USP40, RERE, FHIT, SLIRP, NUP50, SOD1, SNRPC, VEZF1, C1S, KRT18, ATP5MC3, SNRPD2, PIBF1, TNFSF14, MAD2L1, EPAS1, MFHAS1, TBC1D4, ISG15, TSPAN33, SSR4, LGALS8, GMNN, SLC7A7, RALGDS, ADAM12, STOM, NFKBIA, MAGED2, CAMK1D, PTP4A2, MYL12B, PIM2, TRIM14, PDGFD, ALDH2, NMRK1, SLC34A2, SSH2, PDE4A, DUT, LAMA5, PDE3B, ATP5MG, ADARB1, ARHGAP26, FOLR1, MXRA8, FCRL5, DDX60, PARPBP, ITGB1, VTN, BASP1, HLA-DOB, FST, DCBLD2, FAAH2, CD52, CORO1A, GRIP1, PPP1R13B, GPR171, RNF128, C1QTNF1, EDIL3, MEIS1, TMEM258, TANC2, ZBTB20, MMP7, KIFC1, NCAPH, ADRA2A, SPRY1, KIF20B, C1QC, PPP1R12B, IFI44, PAK1, PTX3, CCL22, ACOXL, EZH2, KIRREL3, DEPDC1, POGLUT1, SPIDR, FUS, GULP1, NPC2, UBAP1, TMEM178B, COX5B, COXFA4L2, NRP2, ATP6V1F, LIMCH1, RANBP1, MAN1A1, GPR183, SLC30A3, KLF7, GPHN, CDCA5, SBF2, RNF149, PLCH1, DENND4C, BNIP3L, HK2, ACACA, PPP1R9A, LYN, EHD2, PRKAR1A, RGS5, RUNX1, MAPK10, ABR, GPSM2, FRY, DLGAP1, LOXL2, GADD45A, CHST11, RACK1, MEST, CTSZ, SFTA2, TRAF3IP3, CD7, PPIF, GBP2, DOCK8, IL32, GNGT1, ZNF331, LMF1, FGFR1, NINJ1, ASAP1, PTPN1, YWHAE, FCN1, LRRK1, SIK3, NR3C2, MMP14, OCSTAMP, EPHA4, WNT4, CCND3, SNRPF, HSP90AA1, IRF2, EFHD2, DYNC1LI2, CENPE, NFYB, ADAMTS9, CAPZA1, LIMS1, MT1E, RBM47, GATA3, KCTD12, NAPSA, YWHAZ, FBXW7, EHD4, EIF3E, QSOX1, GMPR, BANF1, PEBP1, AIDA, NCMAP, HCST, IL18, BAZ2B, KANK2, RHOBTB3, CLEC5A, DUSP1, OGFRL1, NKX2-1, RBMX, NCKAP1L, CCR1, NAMPT, RTN3, STX3, NUPR1, TMTC2, SOX4, TCF19, DUSP16, NAXE, SLC38A2, DYNLRB1, ATAD2, DUSP5, BUB1, KRT7, SARAF, GCLC, DLG1, TOMM7, RASSF4, ATAD5, MMP15, COL1A1, WASL, LRRC8B, ITGAV, DCSTAMP, YBX1, TXNIP, NOS1AP, CDK1, TRAF1, CCSER1, NPY, TLR3, HELZ2, SSRP1, G3BP2, TENM2, FAP, SYNE1, EID1, PDE8A, IL1R1, FAM111B, CYP27A1, ETV7, UBE2L6, CYBB, TRIM21, ADAMTSL4, KCNT2, TMBIM1, CYP17A1, CDKN2C, SYNPO2L, TIGIT, CADPS2, DCK, RGS2, KIF23, ITGB2, HMGN3, ADGRF1, CD24, SLC39A4, CREG1, COL6A1, ABCA3, SHFL, ELF3, GASK1B, BZW1, ANTXR2, DENND1A, MXD1, CTNNAL1, USP2, CXCL17, NAGK, C1orf198, TRIP13, FAM111A, HAMP, SPI1, GBE1, IER3, MAP3K8, SUSD2, MDFIC, CUX1, SLCO3A1, AK2, FAU, ALPK1, NUB1, TRIP10, AHI1, PYHIN1, CD14, GRK3, KLK11, CHD9, GRHL2, CSTB, EIF2AK2, NRK, PKP2, PHACTR1, TAF1D, SESN2, RTL8C, CMTM3, HDAC9, TAP1, PPP2R5C, SRPK2, PRNP, PCBP2, NQO1, NF1, SEL1L3, CD86, PHACTR4, RLF, RRM2, LARP1, LEPROTL1, HAVCR2, PACS1, CCL3, IL15, B2M, DLGAP5, NPL, NAV1, PLAU, PRKCB, ZFAND3, KIF2A, KLK7, CAP1, CLDN7, BATF, FTH1, MS4A1, EXOC4, KLHL5, APLP2, ANXA1, NASP, JDP2, ERICH1, TLN1, S100A11, WFDC2, WWC1, RFC4, IMMP2L, HNRNPA1, MYO9A, FYN, MTHFD2, KYNU, GDF15, IL6, AGR3, TESPA1, WDR59, RFWD3, SLIT3, PLA2G7, LAIR1, POU6F2, KHDC4, ELMO1, CST3, CTSK, CDC42EP1, CLCN5, STEAP1, QPRT, CCL5, CDKN1A, ETV3, COX7A2L, BICDL2, ANKRD22, C11orf96, VAMP8, PTER, IFI6, NID2, DDR2, HMGB2, TNFSF15, TNFSF10, NEK2, BMP2, EFEMP1, FCGR2A, CENPF, ORMDL3, CCL8, FAM20A, CMPK1, BCHE, RGS6, CRABP2, UTRN, MYH10, VSIR, SCD, MMP24, CLDN4, CLDN2, C1GALT1, NALF1, REEP4, RASSF2, FGF9, C3AR1, IGSF6, CXCL1, APOL2, ACKR3, RRAGC, RAD21, CD9, OAS1, ANP32E, SRI, ZNFX1, IDS, ADAMTS1, LRBA, RBPJ, EIF5A, SAMD4A, ERBIN, TNFSF13B, HNRNPC, PHF11, MAP7D1, HLA-DMA, JPT1, BHLHE40, IRAK3, ALDH1A1, ADM, ALCAM, SYP, FABP5, STK17B, CD3D, JCHAIN, BRINP2, EXOC6B, B4GALT1, ROR2, HDAC7, MS4A6A, ADAM28, TENT5A, CTSA, ERICH2, SLC16A4, JAKMIP2, COL1A2, GLRX, MSN, CPD, FGF1, CD3G, GADD45B, SLC44A2, SNX18, SRSF2, MBD5, FBLN2, SECTM1, EZR, YWHAB, DPYD, PTPRC, BRCA1, RUFY3, RORA, RAP1A, RAB5B, CLDN15, FXYD5, CECR2, SLC9A9, CAVIN2, LTB, PROCR, FCGR2B, SMAP2, TTK, LCP2, TNFRSF1B, MT1F, ALAS1, HOXC10, EIF4G3, BST1, HS2ST1, HELLS, COA3, TPD52L1, PTAFR, ENO1, H3-3B, COL5A2, NRP1, CST6, RGCC, IRF4, STEAP2, TNS1, TXNDC17, S100A8, SCLT1, GON4L, GPX3, TAX1BP1, ERP29, ICAM1, IL13RA2, BUB3, FOXM1, TMSB4X, DEK, NAPA, IPCEF1, BACH2, CCBE1, CANX, CBX5, ACTN4, CD63, TMEM50A, BNC2, ARID5B, WNT2B, ID1, NAIP, VCL, MKLN1, EMP1, MATN2, HMGN2, SUMO2, SCAPER, RHOB, IFIH1, SLC25A5, TPRG1

Column: MCO2-6-e70335-s002.xlsx-Table_S7_List_of_antibodies-Unnamed_1
Genes (8): FGF1, VEGFC, NRP2, KDR, FLT4, FLT1, FGF2, VEGFA
